Gene lists read by software from the paper's tables and supplementary files (Rummagene). Names were converted to human gene symbols, whatever the organism studied; row order is not kept.

Genes (15): GAPDH, ABCA7, DLL4, SNAI1, ZEB2, NOTCH1, NR1H3, SNAI2, HIF1A, ZEB1, CLDN5, ABCA1, ANGPTL4, NR1H2, TWIST1
Column: 41419_2023_6316_MOESM4_ESM.xlsx-Supplementary_Table_1_Primers-Gene
Caption: transfection reagent. HEK293T cells were cultured in Dulbecco’s modified eagle medium (DMEM) supplemented with **1**  Supplementary Table. 1

Paper: PMC10684660
